Gene lists read by software from the paper's tables and supplementary files (Rummagene). Names were converted to human gene symbols, whatever the organism studied; row order is not kept.

Genes (37): GPR37L1, GPR142, NPFFR1, CHRM4, LPAR2, NTSR2, GRM6, C5AR2, LGR5, GPR62, OPRK1, GPR153, RPLP0, GPR160, FZD2, GPR75, DRD2, ADORA1, CCKBR, ADGRA1, SSTR3, GRM4, ADGRG6, ADRA1A, S1PR5, HTR5A, OPRM1, LPAR3, PRLHR, OPRD1, GPR39, GPR84, GPR63, F2R, OR2A4, PTGER4, OR2C3
Column: 2051-5960-1-66.nxml--Unnamed_0
Caption: RNA from 4**1**  GPCR expression levels by linkage analysis clusters, compared to normal cerebellaFZD2RPLP0EDG4PTGER4GPR126OR2C3FKSG83F2RDRD2GPR142OPRM1GPR147GPR62GPR153PPYR1EDG8GPR160SSTR3GPR10EDG7GRM6CCKBROPRK1CHRM4OPRD1LGR5GPR123NTSR2TRBV5ADORA1ADRA1AGRM4HTR5AGPR84GPR39GPR77GPR37L1GPR63GPR75OR2A4CD97

Paper: PMC3893540
